Source: Rummagene, which extracts columns of genes from supplementary tables. Genes are given as human symbols even where the study used another organism, and not in the table's order.

Genes (62): ADAMTS2 ADAMTS3 BMP1 CD151 COL12A1 COL13A1 COL14A1 COL15A1 COL16A1 COL17A1 COL18A1 COL1A1 COL1A2 COL21A1 COL23A1 COL26A1 COL27A1 COL3A1 COL4A2 COL4A3 COL4A4 COL4A5 COL4A6 COL5A1 COL5A2 COL5A3 COL6A1 COL6A2 COL6A3 COL6A5 COL6A6 COL7A1 COL8A1 COL9A2 COLGALT1 COLGALT2 CRTAP CTSB CTSL CTSS CTSV ITGA6 ITGB4 LAMA3 LAMC2 LOX MMP9 P3H1 P3H2 P3H3 P4HA1 P4HA2 P4HA3 P4HB PCOLCE PCOLCE2 PLOD1 PLOD2 PLOD3 PPIB SERPINH1 TLL2
Column: mmc1.docx-4-Gene_symbol

Paper: PMC12396285
